Paper: PMC13532288
Gene lists read by software from the paper's tables and supplementary files (Rummagene). Names were converted to human gene symbols, whatever the organism studied; row order is not kept.

Column: spectrum.00407-26-s0003.xlsx-Sheet1-Unnamed_4
Genes (33): PIK3C3, PIK3CG, PIK3R2, HDAC11, PIK3C2A, PIKFYVE, HDAC2, HDAC3, PIK3R1, HDAC10, HDAC1, HDAC6, DNMT3L, HDAC8, DNMT3B, PIK3R4, DNMT1, PIK3CD, RARB, PIK3CA, HDAC7, HDAC9, PIK3C2B, DNMT3A, RARA, RXRA, PIK3CB, PIK3R5, HDAC5, PIK3C2G, MTOR, PIK3R3, HDAC4
